Gene lists read by software from the paper's tables and supplementary files (Rummagene). Names were converted to human gene symbols, whatever the organism studied; row order is not kept.

Genes (7): GAPDH, GLI1, MMP2, MMP9, PCNA, PTCH1, SMO
Column: ol-23-02-13185.nxml--Name
Caption: secondary antibodies for 2 h at room temperature; all antibody details are presented in **Table I**  Antibodies used for western blottingKi67PCNAMMP2MMP9PTCH1SMOGLI1ShhGAPDHIgG H&L (HRP)

Paper: PMC8756559
